Paper: PMC4072514
Source: Rummagene, which extracts columns of genes from supplementary tables. Genes are given as human symbols even where the study used another organism, and not in the table's order.

Column: pgen.1004404.s011.xlsx-Sheet1-Unnamed_2
Caption: Supplementary **Table S4**  Table S4 contains all GWAS associated SNPs to CeD, RA, and/or T1D, used for designing the NanoString codeset in April 2012. For each gene, we list its lead SNP in LD, disease association (to the lead SNP), GO code, and functional description.(XLSX)  Click here for additional data file
Genes (403): PAN2 DTX3 CD244 RABEP2 CDK4 TMEM170A IGSF3 FGF21 CD5L FAM167A ZFP36L1 S1PR5 PAM GRB7 DLL1 TAP2 KCTD6 TRAF1 GATA3 AIRE FCGR2C RBPJ RPS26 FYCO1 SANBR KEAP1 FCGR3A RSBN1 MORF4L1 HORMAD2 SULT1A1 CHST10 ATP2A1 FCRL3 POGLUT1 MARCHF9 TNFRSF14 SLC1A5 PHF19 GLS OLIG3 ARHGAP31 SCHIP1 IRF4 GSDMB IL6R DOK6 PPCDC CTSH RASGRP1 RUNX3 HECTD4 PRXL2B MAMSTR LRRC10B SKAP2 DDC PANK4 ANKRD55 GCA ORMDL3 CPSF7 SMARCE1 HIC2 CTLA4 ICAM1 DACT3 DDIT3 TAGAP EEF1AKMT3 FCGR3B IL2RA ARID5B ALDH2 CDK2 IFTAP ZMAT5 KIF5A SMIM20 ETS1 CHST6 UQCR10 TMEM116 CYP1A2 ESYT1 IL18R1 GCG AFF3 TNFSF18 PIP4K2C CD101 PHLDB1 PMEL CTRB1 SLC39A5 ANKRD52 TNFSF4 CCL21 ULK3 SAXO4 AVIL FNDC1 SMARCC2 STAT4 RNF41 TMEM216 LTF SCAMP5 PA2G4 BACH2 PFKL TSFM CLMB UBE2L3 USP34 PRM1 RBM17 RCAN1 RSPH3 RPL41 KCNH7 SDHAF2 CDK12 ZGLP1 COBL LPP BCAR1 ZPBP2 GIN1 KRT222 FDX2 BLTP1 HLA-DQB1 GLIS3 IL2 UBL7 DEXI CCR5 PGA5 LONRF2 CNPY2 RGS1 CDC37 RPP25 DNAJC27 PRM2 SULT1A2 FAM120B ARHGAP9 DEMA1 FUT2 INPP5B MYL6 HLA-DRA TRAFD1 HLA-DRB1 EFR3B ARID3B FKRP NCOA5 CD58 PRM3 PLEK STAT2 C5 ATXN2L TSBP1 CCR3 KIF23 ZC3H10 CCR1 IL19 ADAD1 COX4I1 PRDM1 CEP43 HOXA1 MYL6B CLEC16A RASGRF1 CD19 CENPW POU2AF1 THEMIS FCRL1 CCR9 CFAP410 KIF21B ASCC2 SH2B3 SBK1 CTRB2 APOBR SLC12A5 PIGC LMAN1L CIITA MIEN1 CLN3 CCR2 CLYBL PEX13 SEL1L3 PGA3 FIGNL1 RNASET2 IL33R STAC2 PGA4 IL21 MMEL1 IRF8 PTPRK MTMR3 CXCR6 SGF29 PRKCQ CLEC2D RAVER1 ICOSLG CTDSP2 DNASE1L3 UTP11 TMEM138 ICAM4 NAA25 FHL3 FAM219B UBE2E3 UBASH3A TMEM39A PUS10 C1orf105 CD2 FCRL2 DDX6 EIF3C POU2AF3 NUPR1 TNP2 ERBB2 IL27 TYK2 IKZF3 EMC8 DDB1 EZR CD247 CD40 PADI4 PTGFRN APOF OS9 FAP RPP14 CFDP1 CACNA1S KRT24 PDE4A SPATA31F1 BRAP ACOX2 MACIR ERBB3 CS CD69 SCAMP2 IL36R TNFAIP3 FBXL20 ICAM3 FASLG IFIH1 TAF3 TKFC SPRED2 HSPA6 CD28 UBAC2 PADI3 NABP2 CYP27B1 CD5 DNMT3A RASIP1 HES5 TNPO3 ICAM5 XPO1 SEMA7A GRB10 CD226 PTPN2 CCDC116 IKZF4 POMC ACAD10 STAT1 CYP1A1 PLCH2 HLA-DQA1 RNLS FCGR2B GLB1 ATG5 CABP7 PPIP5K2 FCGR2A BLK SYT7 PTPN11 RAB14 ARHGEF25 EDC3 HOXA2 CD80 PXK HLA-DRB5 SPNS1 REL METTL1 SLC9A4 RPLP1 INAVA AP4B1 NFATC2IP IL10 EIF3CL MPI RIMBP3C AGAP2 TCAP SUOX YDJC SH2B1 TREH DCTN2 IL18RAP HLA-DOB VPS37C ABHD6 B4GALNT1 RAG2 IKZF1 MED1 FUT1 PNMT IL23A RPL6 RAG1 LMO7 RMI2 PTPN22 TMPRSS3 PPP1R1B TUFM SUCO TRAF6 SF3A3 MAPKAPK5 TIMMDC1 ICOS PHTF1 COQ10A VWCE ATP23 ADCY3 CYB561A3 DCLRE1B HLA-DQA2 PRR5L GLI1 PRKD2 SIRPG IL12A PDHB HLA-DQB2 MAGI3 ZMIZ1 CPLX3 TM9SF2 IRF5 PGAP3 CSK FCRL4 LY9 BCL2L15 RAB5B CCR6 CLK3 NEUROD2 ATXN2 BTNL2 PFKFB3 SYTL3 FAM107A POU3F1 COX5A RIMBP3B CNTRL GPR183 IZUMO1 C1QTNF6

Column: pgen.1004404.s009.xlsx-Sheet1-Unnamed_7
Caption: **Tables S2**  Table S2 lists all densely-genotyped disease-associated SNPs for CeD, RA, and T1D included in this study. We list each SNP's association to disease(s), nearby genes included in the study, as well as association p-values to CD4+ TEM relative abundance and proliferation.(XLSX)  Click here for additional data file
Genes (36): IRF4 ETS1 PRKCQ FASLG ZMIZ1 IL18R1 PLEK DDX6 FAM120B KIF21B BLTP1 SOCS1 IL12A TMPRSS3 BACH2 LMO7 IL21 BLK PTPN2 LPP SPRED2 SMIM20 RGS1 CTSH DNMT3A GLB1 IL10 UBE2E3 YDJC CENPW RASGRP1 PRKD2 SKAP2 SIRPG CD40 SMARCE1

Column: pgen.1004404.s010.xlsx-Sheet1-Unnamed_1
Caption: Tables S2 and **S3**  Table S3 lists the 182 (densely-genotyped disease-associated) SNP-gene pairs included in the eQTL study. We list each pair's effect size and p-value in resting and stimulated states.(XLSX)  Click here for additional data file
Genes (113): DCLRE1B DNMT3A PLCH2 C1QTNF6 RNF41 TCAP CHST10 IKZF1 IL2RB ATXN2 SOCS1 IRF4 ETS1 STARD3 PHF19 UBAC2 YDJC CD28 SMARCE1 BLK TRAF6 TNPO3 BACH2 CCR1 AIRE CD40 UBE2E3 CD2 REL CD69 GLB1 PRKD2 GPR183 GSDMB IL12A NABP2 CIITA PA2G4 PANK4 RASGRP1 CCR2 PRR5L LONRF2 PLEK EIF3C GLS TM9SF2 SGF29 RBM17 FASLG STAT4 PRDM1 CCR5 PEX13 IL21 CTSH CD58 APOBR RPL41 AP4B1 SH2B3 CLEC2D IKZF4 RGS1 SKAP2 ESYT1 KIF21B CENPW ACAD10 ICOSLG LMO7 TNFRSF14 BLTP1 EMC8 GRB7 SIRPG GPR18 SULT1A1 ZFP36L1 BRAP SPRED2 IRF8 MYL6 PTGFRN LPP DDX6 IRF5 IL10 PRXL2B POGLUT1 SMIM20 MACIR IL2RA ORMDL3 PRKCQ UBE2L3 PTPN2 UBASH3A CLN3 PHTF1 GIN1 IL18R1 PPIP5K2 TMPRSS3 ZMIZ1 CLEC16A SEL1L3 STAT1 ARHGAP31 FAM120B ICOS CTLA4 RAB5B

Column: pgen.1004404.s008.xlsx-Sheet1-Unnamed_1
Caption: **Table S1**  Table S1 lists all genes included in the NanoString codeset, including those that did not pass quality control for downstream analyses. We list each gene's relationship to GWAS SNPs, resting and stimulated expression levels, as well as the correlation between baseline expression and post-stimulation proliferation.(XLSX)  Click here for additional data file
Genes (288): SKAP2 RPL6 AIRE IKZF4 PTPN22 FCGR2B FASLG FCGR2A AFF3 EEF1AKMT3 AGAP2 C1QTNF6 TNFRSF14 STARD3 IRF8 IL2RB CD40 EFR3B CIITA ERP29 RORC SIRPG LPP IL2RA MED1 CHST10 TAF3 ARID3B FOXP3 COX4I1 PANK4 FUT2 HLA-DRA RNF41 STAT2 ZFP36L1 CD5 TNF GATA3 IL6R POGLUT1 RAB14 GCA APOBR CDC42SE2 LMO7 TKFC ARHGAP9 ICAM1 COBL PRXL2B CENPW IRF5 PADI4 RAVER1 XCR1 PUS10 TYK2 ITGAX FAM107A PLEK IL12A POU2AF3 PXK SUOX TNFAIP3 HLA-DOB IL6 ACAD10 ARID5B XPO1 RAG1 IL13 MMEL1 DNMT3A EZR GCG IKZF1 FCGR3A IFNG CD58 KIF5A GRB7 AARS2 TNFSF4 FHL3 PDLIM4 IL17B RCAN1 BACH2 ERBB3 HSPA6 SULT1A1 CTSH PPCDC PTPRK MTMR3 IL18R1 UBE2L3 GRB10 RNLS CD19 CCR9 RPL41 CD8A LONRF2 TCAP MAGI3 PIGC SYTL3 PDE2A UBASH3A MAPKAPK5 HLA-DQA2 ARHGAP31 HLA-DQA1 PRM2 ZPBP2 VWCE IL4 PTGFRN RSBN1 METTL1 ATXN2 STAT1 RUNX3 MYL6 LAG3 TBX21 CDC37 NFATC2IP CSF2 SMIM20 CCR3 RGS1 KIF21B SH2B1 PRKCQ AP4B1 TNP2 PDHB DCLRE1B ETS1 TUFM CTLA4 GIN1 TRAF6 TREH CLK3 IL17A PTPRC HLA-DRB1 BLTP1 ATG5 INPP5B RAPGEF6 EMC8 IL2 RBM17 CTRB1 CD247 CCR5 PRKD2 PHTF1 RASGRP1 GLS BRAP ANXA3 PRM1 PRDM1 PRR5L CD101 IL3 PLD4 IL12B ICAM3 ICOSLG PLCH2 PPIP5K2 EIF3C GPR183 CLEC16A IL18RAP CCL21 TMEM116 CLEC2D PA2G4 ADAD1 FCRL2 IL10 NFKBIE YDJC HORMAD2 B3GNT2 PTPN11 STAT4 CTDSP2 RPLP1 GLB1 REL MARCHF9 CSK SH2B3 ICAM5 CYB561A3 TMPRSS3 PTPN2 SLC22A5 SPNS1 TRAF1 IL36R CD2 FCRL3 GSDMB ATP23 ASCC2 CD226 IL19 UBE2E3 ABHD6 ZMAT5 CD28 TNPO3 ARAP1 LAT POU3F1 FAM120B CCR6 LYRM7 SGF29 DDX6 OLIG3 TNFSF18 CLN3 IFIH1 SEMA7A ZMIZ1 CCR2 NABP2 GZMB CYP27B1 SPRED2 POU2AF1 SF3A3 HLA-DQB1 LY9 PAN2 CCR1 PADI3 CD83 ATXN2L CDK12 TAGAP UBL7 IL33R MAF PEX13 SOCS1 IL9 ORMDL3 SEL1L3 UBAC2 VPS37C CABP7 TM9SF2 TAP2 ANKRD55 DNASE1L3 FCGR2C IL21 SSTR3 IL23R HLA-DQB2 RAB5B ICAM4 CD244 IRF4 CD69 BLK MACIR SMARCE1 INAVA GPR18 ESYT1 PHF19 ICOS GLIS3 CEP43
